Paper: PMC10057746
Gene lists read by software from the paper's tables and supplementary files (Rummagene). Names were converted to human gene symbols, whatever the organism studied; row order is not kept.

Column: pone.0283429.s002.docx-0-GENE
Caption: sequences of the primers used, and the size of the amplicon are depicted in **S1 Table**  The primers used for PCR.Primers used and their characteristics.(DOCX)  Click here for additional data file
Genes (10): APOE AXL GAPDH GFAP GJA1 GLUL GRIN1 MERTK SLC1A2 SLC1A3

Column: pone.0283429.s002.docx-0-ENCODED
Caption: sequences of the primers used, and the size of the amplicon are depicted in **S1 Table**  The primers used for PCR.Primers used and their characteristics.(DOCX)  Click here for additional data file
Genes (8): APOE AXL GAPDH GFAP GJA1 MERTK SLC1A2 SLC1A3
